Paper: PMC3193930
Gene lists read by software from the paper's tables and supplementary files (Rummagene). Names were converted to human gene symbols, whatever the organism studied; row order is not kept.

Column: v1.xml-Table_2-Gene2
Genes (5): LRP12 MRPL14 KCNV2 VEGFA VLDLR
